Paper: PMC8856909
Source: Rummagene, which extracts columns of genes from supplementary tables. Genes are given as human symbols even where the study used another organism, and not in the table's order.

Column: main.nxml--ACCNUM
Caption: signal transduction (6) , and 27 genes with other or not yet known function. **Table 2**  List of genes differentially expressed in LSFC fibroblasts in comparison with healthy controls–COX3ND4*ND6*NDUFA4L2NM_001030287*HES1PLA2G16NAMPT*PFKFB4STSPCSK1NM_033027FOSBIER3FOXF2AIM1COL11A1CD9NEDD9IER2NM_024007DUSP1GALLIFNFKBIZPLEKHA2IL1BIFIT2IFIT3LACC1NM_181847BIRC5TIMP3BHLHE40JUNBFOSDLX1LIMCH1EN1LAMA4CPERPL31HCFC1R1CENPNSINHCAFNM_001193307EID3SOX9ZIC1EGR1NM_004815HTR2AMC4RCTSCSOCS3RGS4NM_207645GUSPB1FCRLBACTR3-AS1ATL3LINC02544PRSS35FLG-AS1TMEM200CLOC100287387GARTPHEXEML6ACSS3GPC4ZNF506HOXC10TMEM100SYT14ZFP36STK32BTBX5-AS1COL8A2ENPP2PRTFDC1PARPBPPRAG1
Genes (65): GPC4 FOSB CTSC DUSP1 RGS4 SINHCAF PLEKHA2 FOS MT-CO3 HTR2A MC4R NFKBIZ FCRLB RPL31 EML6 BHLHE40 DLX1 PRSS35 SOX9 LIMCH1 COL11A1 COL8A2 IER3 TIMP3 HCFC1R1 ZFP36 ENPP2 HOXC10 CD9 STS CPE SOCS3 ZNF506 CENPN EGR1 SYT14 PCSK1 PHEX ATL3 NAMPT MT-ND4 LACC1 PRTFDC1 IFIT3 EN1 STK32B PLAAT3 TMEM100 LAMA4 LIF ACSS3 GAL IFIT2 TMEM200C ZIC1 FOXF2 IL1B GART PARPBP EID3 NEDD9 PRAG1 JUNB BIRC5 IER2
